Paper: PMC10928817
Gene lists read by software from the paper's tables and supplementary files (Rummagene). Names were converted to human gene symbols, whatever the organism studied; row order is not kept.

Column: etm-27-04-12434.nxml-Table_I-Gene_name; Supplementary_Data5.xlsx-Supplementary_Table_S4-Unnamed_1; Supplementary_Data6.xlsx-correlatin-Unnamed_2
Genes (5): GSK3B HIF1A HSPA4 SMAD2 SOX9

Column: Supplementary_Data2.xlsx-Supplementary_Table_S2-Unnamed_1
Genes (793): AARS1 ABCD3 ABCE1 ABI2 ACAA2 ACAT2 ACSL1 ACTR2 ACTR3 ACTR6 ADAM29 ADAMTSL3 ADD3 ADGRB3 ADSS2 AFF4 AGBL2 AGO4 AGPS AGTPBP1 AHI1 AHR AK9 AKT3 AKTIP ALOX5AP ANKEF1 ANKIB1 ANKMY2 ANKRD12 ANKRD13A ANKRD28 ANKRD44 ANKRD50 ANKRD60 AP1G1 AP5M1 APLF APLP2 APOBEC4 APOO APPBP2 AQP9 AQR ARCN1 ARF4 ARFGAP3 ARFGEF1 ARFGEF2 ARID2 ARIH1 ARL5B ARL8B ARMH3 ARPP19 ARRDC3 ASXL2 ATF6 ATG2B ATG4C ATP11B ATP13A3 ATP1B3 ATP6V0A1 ATP6V1C1 ATPAF1 ATXN10 ATXN3L AZIN1 B4GALT5 BABAM2 BAG5 BCL2A1 BIRC6 BLTP1 BRAF BRD10 BRIP1 BRWD1 BTAF1 BTBD1 BTBD10 BTBD7 BTG4 BUB3 C10orf67 C11orf68 C14orf39 C18orf54 C1orf141 C2orf69 C6orf62 C9orf43 CAB39L CALR3 CAMLG CAMSAP2 CAPN7 CAPZA1 CARNMT1 CASD1 CATSPERB CCDC138 CCDC18 CCDC186 CCDC62 CCDC83 CCDC90B CCNT1 CCT4 CD109 CD24 CD47 CD55 CDADC1 CDC50A CDC73 CDK8 CDKL4 CENPK CENPN CEP112 CEP192 CEP20 CEP295 CEP350 CEP70 CEP76 CEP85L CERT1 CFAP206 CFAP54 CFTR CHD1 CHD2 CHD9 CHIC2 CHML CIB1 CKAP5 CLEC4A CLIC4 CLOCK CNGB3 CNOT6 CNTRL COP1 COPS2 COXFA4L3 CPD CPEB2 CPEB3 CPEB4 CPSF2 CREBRF CRKL CRLF3 CRY1 CSE1L CSGALNACT2 CSMD3 CSPP1 CTDSPL2 CTNS CTR9 CTSS CUL2 CUL4B CXCL8 CYB5D1 CYB5R4 CYBB CYLD CYP20A1 CYP51A1 CYRIB DCAF6 DDTL DDX10 DDX17 DDX19B DDX27 DDX3Y DDX4 DDX5 DDX6 DDX60L DENND4A DENND6A DEXI DGKE DHX15 DHX32 DHX36 DIS3 DMXL2 DNAH14 DNAJA4 DNAJC24 DONSON DPM1 DPP8 DRAM1 DRICH1 DUSP11 DUSP4 DZIP3 ECD ECPAS EDEM1 EDEM3 EFCAB14 EFR3A EHBP1 EIF2S2 EIF3A EIF3M EIF5 ELF2 ELP4 ENPP1 EP300 EPB41L5 EPS15 ERBIN ERCC6L2 ERLEC1 ERLIN1 ERMARD ERMP1 ERRFI1 EXOC5 EYA3 EYA4 FAM135A FAM149B1 FAM217A FAM89B FANCL FANCM FAR1 FARSB FBXL13 FBXL20 FBXL3 FBXO30 FBXO34 FBXO47 FCER1G FCHO2 FEM1C FER FIG4 FKBP3 FNBP1L FNDC3A FNIP1 FUT8 GALC GALNTL5 GAPVD1 GARIN6 GATAD1 GBA2 GDE1 GDI2 GET1 GFPT1 GINM1 GIT2 GKAP1 GLIPR1 GNAI3 GNPAT GNS GOLGA4 GOLGA5 GPATCH8 GPBP1 GPCPD1 GPD2 GPSM2 GRK3 GSK3B GTF2H2 GTF2H2C GTF2H2C_2 GTF3C6 H3-3A H3-3B HACE1 HAT1 HAUS1 HAUS2 HAUS6 HEATR5A HELZ HERC4 HEXB HHLA2 HIF1A HLA-DRA HMCES HMGXB3 HNRNPA2B1 HNRNPU HOOK3 HSD17B4 HSDL2 HSPA4 HYCC1 IFI30 IFNAR1 IFRD1 IFT52 IFT74 IFT80 IFT88 IL1A IL1RN IL6ST INPP4B INSIG1 IPO11 IPO7 IQGAP2 IREB2 IVNS1ABP JAK1 JAK2 JMJD1C KANSL1L KIAA0232 KIF2A KIF3A KIF5B KIFBP KLHL12 KLK13 KMT2C KMT2E KNTC1 KPNA3 KPNA4 KRIT1 L3MBTL4 LAMP2 LARP4 LIFR LIG3 LMAN1 LMBR1 LMBRD1 LMNTD1 LNPK LONRF1 LPAR3 LPXN LRBA LRGUK LRPPRC LRRC37B LRRC63 LRRC9 LRTM3 LTAP1 LTN1 LYPLA1 LYZ LYZL1 MAK MALT1 MAN1A1 MAN1A2 MAP2K5 MAP4K3 MAPK6 MAPKAPK2 MAPRE1 MASTL MBTD1 MCL1 MCMDC2 MCRIP2 ME2 MED1 MED13 MED13L MFSD11 MIB1 MICU1 MICU2 MICU3 MINDY1 MIPOL1 MIS12 MKLN1 MORC1 MRPL45 MSH3 MSH4 MSL3B MT-ND6 MT1A MT1E MT1H MT1M MT1X MTCH2 MTMR10 MTREX MTX1 MTX2 MYCBPAP MYO9A N4BP2L2 NAA16 NAA35 NABP1 NAMPT NARS2 NBAS NCOA1 NCOA3 NCOA4 NCOR1 NDC1 NDEL1 NDFIP2 NEDD1 NEK3 NEK4 NETO2 NF1 NFAT5 NFIL3 NFKBIZ NFU1 NHLRC2 NLK NOLC1 NPAT NPC1 NRIP1 NSF NSUN7 NTAN1 NUDT4B NUFIP1 NUFIP2 NUP107 NUP160 NUSAP1 ODR4 OLFM2 OSBPL8 OSER1 OSGIN2 OTUD4 OTUD7B OXCT2 P4HA1 PAK2 PAN3 PANK3 PAPOLG PARN PARP4 PARP8 PCMT1 PCNX1 PDCD6IP PDE3B PDS5B PEF1 PHF10 PHF3 PHKB PHLPP2 PIBF1 PIGB PIGN PIGT PIGY PIK3C2A PITPNA PKN2 PLA2G7 PLEK PLEKHM1 PLPP1 PLXDC2 POLB POLDIP2 POLI POLK POLR3C POPDC1 POTEE PPIL4 PPM1A PPM1E PPP1CC PPP1R15B PPP2R3C PPP2R5A PPP2R5E PPP4R1 PPP6R3 PPTC7 PRDX1 PRKCD PRKD3 PRKDC PRKRA PRRC2C PSMA8 PSMB1 PSMC2 PTBP3 PTPN1 PTPN13 PTPN4 PUM2 QSER1 RAB10 RAB4A RAB8B RAD17 RAD21L1 RAD51AP1 RALGAPA1 RALGAPA2 RALGAPB RALGPS2 RANBP17 RANBP2 RAPGEF6 RARS1 RARS2 RASA1 RASA2 RB1 RB1CC1 RBBP8 RBL2 RBM26 RBM44 REL REPS1 RGCC RHOT1 RIOK3 RIT1 RLF RNF11 RNF13 RNF133 RNF17 RNF180 RNF19B RNF7 RO60 ROCK1 RPAP2 RPN2 RPS6KC1 RRP36 RSPH10B RSPRY1 RUNDC3A S100A8 SASS6 SAT1 SBNO1 SCAMP1 SCP2 SCYL2 SDAD1 SEC24A SEC24B SEC61A2 SECISBP2 SEMG1 SENP6 SERAC1 SESN3 SETD2 SETX SF3B6 SHLD2 SHOC2 SIN3A SKAP2 SKIL SLBP SLC12A2 SLC12A6 SLC25A16 SLC25A37 SLC25A40 SLC25A46 SLC30A1 SLC30A4 SLC35A1 SLC35A5 SLC35F5 SLC38A1 SLC38A2 SLC39A6 SLC41A2 SLC44A2 SLCO6A1 SLMAP SLPI SMAD2 SMC2 SMC6 SMCHD1 SMURF2 SNRK SNTB2 SNX13 SNX16 SNX9 SOS1 SOS2 SPAG9 SPAST SPATA1 SPG11 SPIN1 SRGN SRP72 SRSF5 SS18 SSH2 ST7L STAM STARD6 STAU1 STK17A STK38 STRAP STRBP STRN3 STXBP5 STYX SUCO SUPT3H SUV39H2 SUZ12 SVBP SWT1 SYCP1 SYNCRIP SYNRG TADA2A TAF2 TANK TAOK1 TASOR TASOR2 TBC1D12 TBCD TBCK TBK1 TCTN2 TDRD10 TDRD5 TENT2 TERB1 TEX26 TEX9 TFRC TGFBR1 TGM4 THAP9 THOC1 TIPRL TLK1 TM4SF20 TM7SF3 TM9SF2 TMCC1 TMCO2 TMEM181 TMEM184C TMEM259 TMEM38B TMEM50A TMEM67 TMTC3 TNPO1 TNPO3 TOGARAM1 TOM1L1 TOMM22 TOP1 TOPBP1 TRAM1 TRAPPC8 TTC3 TTC33 TTLL11 TUBGCP4 TUT7 TXNDC16 TXNL1 TXNRD1 UBA2 UBAP1 UBE2D3 UBE2K UBE2U UBE3A UBE4A UBL3 UBR1 UBR3 UBXN2B UCHL3 UFSP2 UGGT2 UPF2 UQCR10 UQCRC2 USO1 USP1 USP12 USP14 USP15 USP16 USP32 USP34 USP37 USP38 USP47 USP7 USP9X UTP18 UTP4 VAMP4 VAMP7 VEZF1 VIM VMP1 VPS13A VPS13B VPS13D VPS35 VPS54 VPS8 VTA1 VTI1B VWA8 WASHC4 WBP2NL WDR26 WDR48 WDR82 WRN WSB1 WWP2 XKR9 XPNPEP3 XPO6 XPO7 XRCC5 XRN1 XRN2 YEATS4 YPEL5 YTHDC2 ZBED11 ZCCHC2 ZDBF2 ZDHHC13 ZDHHC21 ZNF106 ZNF146 ZNF148 ZNF267 ZNF292 ZNF410 ZNF438 ZNF644 ZNF766 ZNHIT3 ZRANB1 ZRANB3 ZSWIM6 ZWILCH

Column: Supplementary_Data6.xlsx-correlatin-Unnamed_1
Genes (20): ACTL9 AK7 ARMC2 CATSPER1 DNAH1 DNAH11 DNAH17 DNAH5 DNAH8 FSIP2 GALNTL5 KLHL10 NOS3 PARK7 SLC26A8 SPAG17 SPEF2 TEKT2 TTC21A TTC29
